Paper: PMC8496852
Gene lists read by software from the paper's tables and supplementary files (Rummagene). Names were converted to human gene symbols, whatever the organism studied; row order is not kept.

Column: pone.0258029.s005.xlsx-S_table5_Signatures_for_Th_cell-Unnamed_1
Caption: gene signature, including Th1, Th2, Th17, Tfh and Treg, as used in [34, 35] (**S5 Table**)  List of genes used as signatures for T helper cell subset.(XLSX)  Click here for additional data file
Genes (5): CXCR3 IL5 IL22 BCL6 FOXP3

Column: pone.0258029.s005.xlsx-S_table5_Signatures_for_Th_cell-Unnamed_2
Caption: gene signature, including Th1, Th2, Th17, Tfh and Treg, as used in [34, 35] (**S5 Table**)  List of genes used as signatures for T helper cell subset.(XLSX)  Click here for additional data file
Genes (5): CCL5 CXCR5 ZBTB32 IL17F SMAD3

Column: pone.0258029.s005.xlsx-S_table5_Signatures_for_Th_cell-Unnamed_3
Caption: gene signature, including Th1, Th2, Th17, Tfh and Treg, as used in [34, 35] (**S5 Table**)  List of genes used as signatures for T helper cell subset.(XLSX)  Click here for additional data file
Genes (5): PDCD1 IL17A IL18RAP GATA3 GPR83

Column: pone.0258029.s005.xlsx-S_table5_Signatures_for_Th_cell-Unnamed_4
Caption: gene signature, including Th1, Th2, Th17, Tfh and Treg, as used in [34, 35] (**S5 Table**)  List of genes used as signatures for T helper cell subset.(XLSX)  Click here for additional data file
Genes (5): ICOS ITGAE CCR5 STAT3 IL13RA1

Column: pone.0258029.s005.xlsx-S_table5_Signatures_for_Th_cell-Unnamed_5
Caption: gene signature, including Th1, Th2, Th17, Tfh and Treg, as used in [34, 35] (**S5 Table**)  List of genes used as signatures for T helper cell subset.(XLSX)  Click here for additional data file
Genes (5): IL18R1 TGFB1 CCR6 IL21 IL4

Column: pone.0258029.s003.xlsx-S_table3_DEGs-Unnamed_1
Caption: of below 0.05 and absolute average fold change larger than 1.5 (Fig 1B and **S3 Table**)  Differentially expressed genes (DEG) with fold change larger than 1.5 (|Log2FC|>0.58) between tetramer-positive and tetramer-negative T cells.(XLSX)  Click here for additional data file
Genes (204): PSME2 SLC25A5 C1orf162 LEF1 HLA-DRA TXNIP TPR PPP2R5C PDE7A CHMP2A PPP1R7 CD69 ISG15 GDI2 SAT1 TAGLN2 COX6A1 TMEM50A SELL ATP5F1B GBP2 SH3BGRL3 CD74 DPEP2 RPL10 ITGB1 ABI1 RPS18 CCDC167 RBMX PARP9 PPP1CA SYT11 LSP1 RPS3 FYN FDFT1 CARD16 RASSF2 PLAC8 SLAMF6 LGALS9 UCP2 G3BP1 FAS PLSCR1 PSMB2 PSMB6 LITAF GMFG ISG20 ARL6IP5 GZMA RPL3 CPA5 SUB1 CLEC2D S100A11 RPL34 CWC15 NDUFB9 CD52 RPS28 COTL1 CIRBP CDV3 PRKCA PRNP GPR183 DAPP1 TOB1 RPS25 GLOD4 RPL30 NDUFB8 HLA-DRB1 RPL13 MT-ND2 UBE2N GTF3C6 RPL11 MYL6 RAB1B SCAPER LAT SRPK2 FYB1 RPL10A CD2 CD28 RPS16 ICA1 TRIM59 CAP1 IL7R PARP8 PDCD10 ZNF331 PHACTR2 CD3D IL32 CDC7 IL2RG PASK MRPL51 MPRIP SLC40A1 OGT CCR9 ZFP36L2 ARPC3 ANXA5 TNFSF10 ATP2B4 CHD2 CBLL1 RPS6 ERN1 TIGIT RNF157 PLAAT4 TRIB2 CTSW ATP5PB CASP2 UBE2L6 ARL6IP1 RPL32 CD82 HMGB2 RPS27 RPL14 SIRPG GZMK JAML PRDX1 ARRDC3 LAPTM5 ACTG1 IFI16 MTF2 ADTRP RPS13 RPL31 RAF1 RPS14 DPF2 TMEM71 SLC9A9 CSGALNACT1 CYB5B PRKCQ RPL21 GAPDH SORL1 RORA STAT1 OGDH TUBA1A RPL27A ITM2A CLDND1 PSMA2 RPS29 RPL36A NBPF9 PDE4B RPS27A H2AZ1 ARPC5 NVL RNPC3 HMGB1 LDHA OSM WDR83OS OAS1 NR3C1 LIMS1 TRAF3IP3 TMSB10 ITGAL RAB37 MYO1F DPP4 RPL37A PFDN5 RPL39 PSMA4 TNFSF8 HS3ST3B1 FHIT RHOH CD48 NCOR2 HERPUD1 FCRL3 TDP2 DNAJB1 GALM CXCR4 KLRB1 ID2 RPS12
